Paper: PMC12580880 (part 18 of 20)
Source: Rummagene, which extracts columns of genes from supplementary tables. Genes are given as human symbols even where the study used another organism, and not in the table's order.

Column: CAS-116-3066-s003.xlsx-End_UTUA_genes-LGG
Genes (232): A2M ABCA1 ABI3 ADAM28 ADAMTS12 ADAMTS15 ADAP2 ADGRG1 AIF1 AKAP19 ALOX5AP ANGPTL2 ANO6 ANTXR2 AOAH APBB1IP AQP1 ARHGAP15 ARHGAP31 ARHGDIB ASIP BMP2 BTK C1QA C1QB C1QC C1QTNF1 C3AR1 CALCRL CASK CAV1 CCDC80 CCL3 CCR1 CCR2 CCR5 CCRL2 CD163 CD300A CD300C CD300LG CD33 CD68 CD69 CD74 CEACAM21 CHST11 CLEC12A CLEC4E CLIC4 CMKLR1 COL1A1 COL1A2 COL3A1 COL4A1 CPNE2 CPXM1 CSF1R CSF2RA CSPG4 CTSC CTSS CX3CR1 CXCR4 CYBB CYSLTR1 CYTL1 DAB2 DRAM1 EDNRB EMP1 ERAP1 ETS1 FCER1A FCER1G FCGR2A FCGR2B FCGR3A FCGRT FERMT3 FGF11 FGFBP2 FIBIN FKBP10 FN1 FOLR2 FOXO3B FPR1 FST FZD2 GALNT10 GALNT15 GAPT GNB4 GOLIM4 GPR17 GPR183 GPR34 GPX7 GTF2A1L HCK HCLS1 HCST HEY1 HLA-DMA HLA-DMB HLA-DOA HLA-DPA1 HLA-DPB1 HLA-DRA HOXD3 HOXD4 ID3 IGFBP5 IGSF6 IL10RA IL13RA1 IL21R IL2RA ITGAM ITGB2 KCTD11 LAPTM5 LGALS3BP LILRA1 LILRB4 LOXL2 LPL LST1 MAPRE1 MARCKS MATN2 MDK MEOX2 MFAP4 MMP19 MMRN1 MPEG1 MRC2 MS4A4A MS4A4E MS4A6A MS4A7 MSR1 MYO1F NCF4 NID2 NR5A2 NRM NRP2 NRROS OSGIN2 OSM P2RY13 PAPPA PCDH17 PCOLCE2 PDCD1LG2 PDGFRA PEAK3 PLEK PLEKHA4 POFUT1 PRKX PROCR PTPRC RASGRP4 RGS1 RNASE2 RNASE6 RNASEH2A S1PR2 S1PR3 SAMSN1 SASH3 SCIMP SERPINE1 SFRP2 SFT2D2 SIGLEC1 SIGLEC10 SIGLEC12 SIGLEC7 SIRPB2 SLA SNX20 SOAT1 SOX13 SPARC SPI1 SPNS3 SPP1 SRGAP1 SRPX SRPX2 STC2 STK17B STON1 STON1-GTF2A1L SULT1C4 SYTL4 TACR1 TANC1 TASL TBX15 TCF19 TEX22 TFPI TGFBR1 THBS2 TIMELESS TIMP3 TIMP4 TIPE2 TLR6 TLR7 TLR8 TMEM100 TMEM150B TMEM37 TMEM45A TNFRSF8 TNFSF8 TREM2 TRIM47 TSPAN12 TYROBP UST VCAN VIM VSIG4 WAS

Column: CAS-116-3066-s003.xlsx-End_UTUA_genes-KIRC
Genes (191): ABCA1 ABLIM3 ADAMTS14 ADAP2 ADCY2 ADD2 ANGPT2 ANGPTL2 ANGPTL4 ANO4 AOAH APBB1IP APOLD1 ARHGAP42 ARHGDIB ATP11A ATP8B3 BTK C14orf180 C1QA C1QB C1QC C1orf162 C3AR1 CAPN11 CAV1 CCL3 CCN5 CCR5 CCRL2 CD248 CD300A CD300C CD36 CD53 CD68 CD74 CEACAM21 CHST11 CHSY3 CLEC12A CLEC7A COL1A1 COL1A2 COL4A1 COL5A2 CORO1A COXFA4L2 CRYBB1 CSF1R CSF2RA CSPG4 CST7 CTSS CX3CR1 CXCR4 CYBB CYTH4 CYTL1 DDIT4 DEPP1 DIPK2B EHD2 ELMO1 ENPP2 F2RL3 FABP5 FCER1G FCGR2A FCGR2C FCGR3A FERMT3 FFAR3 FGF11 FGFBP2 FHL1 FILIP1 FKBP10 FLT1 FN1 FOXJ3 GAPT GMFG GPNMB GPR34 GPR4 GZMB HCK HCST HECW2 HES5 HEY1 HLA-DOA HLA-DPA1 HLA-DPB1 HLA-DRA HLX HPCAL1 HSD3B7 IGLON5 IGSF6 IL10RA IL16 IL21R IL2RA IL32 IL3RA ITGA4 ITGAM ITGB2 LAPTM5 LCP2 LGALS1 LGI4 LHCGR LILRB3 LILRB4 LOXL2 LST1 MCAM MDK MPEG1 MS4A4A MS4A6A MS4A7 MSC MSR1 MTCL1 MYO1F NGF NKG7 NPTX2 NR5A2 NRP2 OSM P2RY13 PAG1 PALD1 PCDH17 PLA1A PLEK PRDM1 PRF1 PROCR PTPRC RGS1 RNASE2 RNASE6 SASH3 SCARB1 SCIMP SERPINE1 SFRP2 SIGLEC1 SIGLEC10 SIGLEC12 SIGLEC7 SIRPA SIRPB2 SLA SLAMF8 SLC10A6 SLC2A3 SLC43A3 SNX20 SPARC SPARCL1 SPI1 ST8SIA4 STC2 STMN3 TASL TBX15 TIPE2 TLL1 TLR7 TLR8 TMEM140 TMEM45A TNFAIP6 TNFSF8 TREM2 TRIM9 TRPV2 TYROBP UNC5B VCAN VIM VNN2 VWF WAS

Column: CAS-116-3066-s003.xlsx-Fib_DTUA_genes-UCEC
Genes (110): ABCA10 ABCA6 ABCA8 ABCA9 ABI3BP ACKR4 ACSS3 ACVRL1 ADGRB3 ADGRD1 ADGRG4 ADH1B AEBP1 ANGPTL2 ANK2 ANO6 AOX1 APOD ATP8B2 BCL2 BMPER C1R CALHM2 CAVIN3 CCDC80 CD302 CFD CHRDL1 CNTFR COL15A1 CPEB1 CPQ CTSK CYBRD1 DCLK1 DDR2 DIO3 DIPK1A DPT ELANE F10 FAM180B FAP FBN1 FGF22 FHL1 FLRT2 FMO2 FOXP2 GALNT15 GGT5 GOLGA8M GPR26 HIC1 HSPB7 IGFBP5 KCNT2 LAMA2 LAMA4 LEPR LHFPL6 LRP1 LRRC2 LRRK2 MAN1C1 MAOA MFGE8 MMP19 MXRA8 NCAM1 NOTCH4 NOVA1 OMD P2RX6 PCDHGA12 PCOLCE2 PDGFRA PDGFRB PDZRN4 PMP22 PODN PRICKLE2 PTGIS RARRES2 RASL11A RECK RIPOR3 SCARA5 SERPINF1 SERPING1 SESN1 SLC1A7 SLC2A4 SLIT3 SNED1 SORCS2 SPARCL1 SSC5D SUPT20HL1 SVEP1 SYNE3 SYTL4 TIMP2 TIMP4 TMT1A UST VIT WASF3 XPNPEP2 ZCCHC24

Column: CAS-116-3066-s003.xlsx-Fib_DTUA_genes-READ
Genes (99): ABCA10 ABCA6 ABCA8 ABCA9 ABCB5 ABI3BP ACKR4 ADCYAP1R1 ADGRB3 ADGRD1 ADGRG4 ADH1B AMER2 ANK2 AOX1 APOD ATP8B2 BCL2 BEND6 CAVIN3 CCDC39 CDHR4 CFD CHRDL1 CNTFR CPEB1 CPXM2 CYBRD1 DCLK1 DDR2 DPT DYNC1I1 EFEMP2 ELANE EMP3 FAM180B FAM43B FGF22 FGFBP2 FHL1 FMO2 FOXP2 FST GALNT13 GALNT15 GNG2 GOLGA8M GPR173 GPR26 HIC1 HSPB7 KCNT2 KIF17 LAMA2 LARGE1 LHFPL6 LPAR1 LRRK2 MAN1C1 MAP3K14 MARK1 NCAM1 NOVA1 OMD P2RX6 PALM PCDH9 PCOLCE2 PDE3A PDGFRA PDZRN4 PMP22 PNMA1 PODN PRICKLE2 PTGIS RARRES2 RECK RIPOR3 SCARA5 SERPINA5 SGCZ SLC2A4 SLIT3 SNED1 SPARCL1 SSC5D SUPT20HL1 SVEP1 SYNE3 TIMP4 TMEM100 TMT1A TNFSF14 TSPAN4 UCHL1 UST VIT ZCCHC24

Column: CAS-116-3066-s003.xlsx-Fib_DTUA_genes-COAD
Genes (97): ABCA10 ABCA6 ABCA8 ABCA9 ABCB5 ABI3BP ACSS3 ADCYAP1R1 ADGRB3 ADGRD1 ADGRG4 ADH1B AMER2 ANK2 AOX1 APOD ATP8B2 BCL2 CCDC39 CDHR4 CFD CHRDL1 CNTFR CPEB1 CPXM2 CYBRD1 DCLK1 DDR2 DPT DYNC1I1 EFEMP2 ELANE EMP3 FAM180B FAM43B FGF22 FGFBP2 FHL1 FMO2 FOXP2 FST GALNT15 GNG2 GOLGA8M GPR173 GPR26 HIC1 HSPB7 KCNT2 KIF17 LAMA2 LARGE1 LHFPL6 LPAR1 LRRK2 MAN1C1 MAP3K14 MARK1 NCAM1 NOVA1 OMD P2RX6 PALM PCDH9 PCOLCE2 PDE3A PDGFRA PDZRN4 PMP22 PNMA1 PODN PRICKLE2 PTGIS RARRES2 RECK RIPOR3 SCARA5 SERPINA5 SERPING1 SGCZ SLC2A4 SLIT3 SNED1 SPARCL1 SSC5D SUPT20HL1 SVEP1 SYNE3 TIMP4 TMEM100 TMT1A TNFSF14 UCHL1 UST VIT WASF3 ZCCHC24

Column: CAS-116-3066-s003.xlsx-Fib_DTUA_genes-LUSC
Genes (94): ABCA10 ABCA6 ABCA8 ABCA9 ABI3BP ACKR4 ACSS3 ACVRL1 ADAMTS15 ADCYAP1R1 ADGRB3 ADGRD1 ADGRE5 ADGRG4 ADH1B ALDH2 ANK2 AOX1 APOD ARRDC2 BMPER CCDC39 CD302 CDHR4 CFD CHRDL1 CRIP2 CYBRD1 DDR2 DIO3 DPT ELANE ELN F10 FAM180B FGF22 FHL1 FMO2 GALNT15 GOLGA8M GPBAR1 HHIP HIC1 HSPB7 KCNT2 KIF17 LAMA2 LAMA4 LEPR LHFPL6 LIF LRRC2 LRRK2 MACROD2 MAN1C1 MMP19 MMP23B NOTCH4 P2RX6 PALM PCDH9 PCDHGA12 PDE3A PDGFRA PDGFRB PDZRN4 PMP22 PODN PRICKLE2 PTGIS RARRES2 RECK RIPOR3 RPGR SCARA5 SERPING1 SLC19A3 SLC2A4 SLIT3 SNED1 SPARCL1 SVEP1 SYNE3 SYTL4 TIMP4 TMEM100 TMT1A TNFSF14 TPPP3 TRHDE TSPAN4 WASF3 XPNPEP2 ZCCHC24

Column: CAS-116-3066-s003.xlsx-Fib_DTUA_genes-OV
Genes (89): ABCA10 ABCA6 ABCA8 ABCA9 ABI3BP ACSS3 ADGRB3 ADGRD1 ADGRG4 ADH1B ANGPTL2 ANK2 ANO4 AOX1 APOD ATP8B2 BCL2 BMPER C1R CCDC39 CD302 CFD COL15A1 CPEB1 CPQ DCLK1 DDR2 DIO3 DPT DYNC1I1 ELANE F10 FBN1 FGF22 FHL1 FLRT2 FOXP2 GALNT15 GOLGA8M HIC1 HSPB7 HTRA1 IGFBP5 KCNT2 LAMA2 LEPR LHFPL6 LRP1 LRRC2 LRRK2 MAN1C1 MAOA MMP19 MMP23B NCAM1 OMD P2RX6 PDGFRA PDGFRB PDZRN4 PMP22 PODN PRICKLE2 PTGIS RECK RGS17 RHOBTB3 RIPOR3 SCARA5 SERPINF1 SESN1 SGCZ SLC1A7 SLC2A4 SNED1 SPARCL1 SPATA9 SUPT20HL1 SVEP1 SYNE3 SYTL4 TIMP2 TRHDE UST VIM VIT WASF3 XPNPEP2 ZCCHC24

Column: CAS-116-3066-s003.xlsx-Fib_DTUA_genes-BRCA
Genes (79): ABCA10 ABCA6 ABCA8 ABCA9 ABCB5 ABI3BP ACKR3 ADCYAP1R1 ADGRB3 ADGRD1 ADGRG4 ADH1B ALDH2 ANGPTL2 ANK2 AOX1 APOD BMPER CCDC39 CD248 CD302 CFD CHRDL1 CNTFR CPEB1 DDR2 DPT ELANE F10 FAM180B FGFBP2 FHL1 FMO2 FOXP2 GALNT15 GNG2 GOLGA8M GPBAR1 HSPB7 KCNT2 KIF17 LAMA2 LEPR LHFPL6 LRP1 LRRC2 MAOA MMP19 NOTCH4 P2RX6 PALM PCDH9 PCOLCE2 PDGFRA PODN PTGIS RARRES2 RECK RIPOR3 SCARA5 SERPING1 SGCZ SLC19A3 SLC1A7 SLC2A4 SLIT3 SPARCL1 SPATA9 SUPT20HL1 SVEP1 SYNE3 TIMP4 TMEM100 TMT1A TRHDE VIT WASF3 XPNPEP2 ZCCHC24

Column: CAS-116-3066-s003.xlsx-Fib_DTUA_genes-KICH
Genes (84): ABCA10 ABCA6 ABCA8 ABCA9 ABI3BP ADAMTS15 ADGRB3 ADGRD1 ADGRE5 ADH1B AEBP1 ANK2 AOX1 APOD ATP8B2 BGN BST1 C1R C1RL CCDC39 CD302 CDHR4 CFD CHRDL1 COMP CRIP1 CXCL14 DIO3 DNM1 DPT DYNC1I1 ECM1 ELANE FBLN2 FHL1 FLRT2 FMO2 FMO3 GALNT15 GGT5 GPBAR1 GPR173 HHIP IER3 KCNT2 KIF17 LEPR LIF LRRK2 LUM MAP3K14 MMP19 MMP23B MRC2 MSC MXRA8 OMD P2RX6 PCOLCE2 PDGFRA PMP22 PODN PRICKLE2 PTGIS RASL11A RCN3 RIPOR3 SCARA5 SERPINF1 SERPING1 SGCZ SLC13A3 SLC1A7 SLIT3 SPATA9 SSC5D SYTL4 THY1 TIMP4 TNFSF14 TPPP3 VIT XPNPEP2 ZCCHC24

Column: CAS-116-3066-s003.xlsx-Fib_DTUA_genes-LUAD
Genes (80): ABCA10 ABCA6 ABCA8 ABCA9 ABI3BP ACKR4 ACVRL1 ADAMTS15 ADCYAP1R1 ADGRB3 ADGRD1 ADGRG4 ADH1B AMER2 AOX1 ARRDC2 BMPER CCDC39 CDHR4 CFD CHRDL1 CNTFR DDR2 DIO3 ELANE ELN F10 FAM180B FGF22 FGFBP2 FHL1 FMO2 FMO3 GALNT15 GOLGA8M GPBAR1 HHIP HIC1 HSPB7 KCNT2 KIF17 LAMA2 LAMA4 LEPR LHFPL6 LRRC2 MMP19 NOTCH4 P2RX6 PALM PCDHGA12 PDGFRA PDGFRB PDZRN4 PIK3R1 PMP22 PODN PRICKLE2 PTGIS RECK RIPOR3 RPGR SCARA5 SERPING1 SESN1 SLC19A3 SLC2A4 SLIT3 SPARCL1 SUPT20HL1 SVEP1 SYNE3 TIMP4 TMEM100 TMT1A TRHDE VIT WASF3 XPNPEP2 ZCCHC24

Column: CAS-116-3066-s003.xlsx-Fib_DTUA_genes-PRAD
Genes (68): ABCA10 ABCA6 ABCA8 ABCA9 ACKR4 ADAMTS14 ADAMTS15 ADCYAP1R1 ADGRB3 ADGRD1 ADGRG4 ADH1B AMER2 AOX1 CAVIN3 CFD CHRDL1 CNTFR CPEB1 DIO3 DNM1 DPT ELANE EPYC FGFBP2 FHL1 FLRT2 GALNT13 GALNT15 GOLGA8M GPR173 GPR26 GSDMC HAPLN3 HIC1 HSPB7 KCNT2 LIF LPAR1 LRRK2 NCAM1 NID2 NOTCH4 NOVA1 NPTX2 P2RX6 PCOLCE2 PLA2G4A PMP22 PODN PRICKLE2 PTGIS RARRES2 RIPOR3 SCARA5 SERPINA5 SERPINF1 SGCZ SLC1A7 SLIT3 SORCS2 SUPT20HL1 SYNE3 TMEM100 TNFSF14 TRHDE VIT XPNPEP2

Column: CAS-116-3066-s003.xlsx-Fib_DTUA_genes-UCS
Genes (74): ABCA10 ABCA6 ABCA8 ABCA9 ABI3BP ACKR4 ACSS3 ADCYAP1R1 ADGRB3 ADGRD1 ADGRE5 ADGRG4 ADH1B AOX1 APOD BCL2 C1R C3 CALHM2 CAVIN3 CCDC39 CHRDL1 CPEB1 CYBRD1 DPT ELANE FAP FGF22 FHL1 FMO2 FOXP2 GALNT15 GGT5 GOLGA8M HSPB7 HTRA4 IGFBP5 LEPR LRRC2 LRRK2 MAOA MFGE8 MMP19 NCAM1 NOTCH4 NOVA1 OMD PCDHGA12 PDGFRA PDGFRB PIK3R1 PMP22 PODN PRICKLE2 PTGIS RARRES2 RASL11A RECK RIPOR3 RPGR SERPING1 SESN1 SLC1A7 SLC2A4 SNED1 SPARCL1 SSC5D SUPT20HL1 SVEP1 SYNE3 SYTL4 TIMP4 TMT1A TNFSF14

Column: CAS-116-3066-s003.xlsx-Fib_DTUA_genes-SKCM
Genes (68): ABCA10 ABCA9 ABI3BP ACKR3 ACKR4 ADAMTS15 ADCYAP1R1 ADGRD1 ADGRG4 ADH1B ALDH2 AOX1 CCDC39 CDHR4 CFD CNTFR COMP CXCL14 CYBRD1 DIO3 DNM1 DPT ELANE ELN F10 FAM180B FBLN2 FGF22 FHL1 FMO2 FOXP2 GALNT15 GOLGA8M GPR26 GSDMC HRH1 HSPB7 KCNT2 LAMA2 LEPR LPAR1 LRRC2 MAOA MMP19 MMP2 NOVA1 OGFRL1 OMD PALM PCDH19 PDGFRA PDGFRB PDZRN4 PODN RASL11A RIPOR3 SCARA5 SESN1 SGCZ SLC1A7 SLC2A4 SLIT3 SVEP1 TIMP4 TMT1A TPPP3 VIT XPNPEP2

Column: CAS-116-3066-s003.xlsx-Fib_DTUA_genes-KIRP
Genes (56): ABCA9 ADGRB3 ADGRD1 ADH1B ANK2 AOX1 APOD CD248 CHRDL1 CNTFR COMP DDR2 DIO3 DPT ELANE FAM43B FLRT2 FMO3 FST GALNT15 GGT5 GPBAR1 GPR26 HIC1 HSPB7 IGFBP5 LAMA2 LRRC2 LUM MAN1C1 MFGE8 NOTCH4 OMD PCDH19 PCDH9 PCOLCE2 PDE3A PDGFRA PDGFRB PDZRN4 RHOBTB3 RIPOR3 SCARA5 SERPINA5 SLC13A3 SLIT3 SNED1 SORCS2 SPARCL1 SVEP1 SYNE3 THY1 TIMP4 VIT XPNPEP2 ZNF726

Column: CAS-116-3066-s003.xlsx-Fib_DTUA_genes-STAD
Genes (46): ABCA10 ABCA6 ABCA8 ABCA9 ABI3BP ADAMTS15 ADCYAP1R1 ADGRB3 ADGRD1 ADGRG4 ADH1B AMER2 AOX1 BMPER CCDC39 CFD CHRDL1 CPEB1 DPT DYNC1I1 ECI2 ELANE FAM180B FGF22 FGFBP2 FHL1 GALNT15 GOLGA8M GPR26 HSPB7 LAMA2 LRRC2 NCAM1 NPTX2 PCDH9 PCOLCE2 PDZRN4 RIPOR3 SCARA5 SLC2A4 SUPT20HL1 TIMP4 TMEM100 TMT1A VIT XPNPEP2

Column: CAS-116-3066-s003.xlsx-Fib_DTUA_genes-ACC
Genes (39): ABCA10 ABCA6 ABCA8 ABCA9 ADGRG4 ADH1B AEBP1 AOX1 CCDC39 CFD CHRDL1 CNTFR CYBRD1 DIO3 DPT FMO2 GOLGA8M GPR26 HTRA4 IGFBP5 KCNT2 LAMA2 LUM MMP19 MMP2 OMD PDGFRA PLA2G4A PODN PTGIS RIPOR3 SERPING1 SLC1A7 SYTL4 TIMP4 TNFSF14 TRHDE UCHL1 VIT

Column: CAS-116-3066-s003.xlsx-Fib_DTUA_genes-ESCA
Genes (36): ABCA10 ABCA6 ABCA8 ABCA9 ADCYAP1R1 ADGRB3 ADGRD1 ADH1B AOX1 APOD CFD CHRDL1 CPEB1 DPT ECM1 ELANE ELN FAM180B FGF22 FHL1 FMO2 GALNT15 GOLGA8M GSDMC HSPB7 LAMA2 LRRK2 PDZRN4 PODN RIPOR3 SCARA5 SLC2A4 SUPT20HL1 TIMP4 TMEM100 VIT

Column: CAS-116-3066-s003.xlsx-Fib_DTUA_genes-LIHC
Genes (27): ADAMTS15 ADGRB3 ANK2 APOD BMPER CHRDL1 CXCL14 DPT ECM1 ELANE FMO2 GPR173 HHIP HSPB7 IGFBP5 LPAR1 LRRK2 MAN1C1 PCDH9 PDGFRA PDZRN4 PLA2G4A PTGIS RIPOR3 SCARA5 SLIT3 SVEP1

Column: CAS-116-3066-s003.xlsx-Fib_DTUA_genes-KIRC
Genes (28): ABCA8 ABCA9 ADAMTS15 ADGRB3 ADH1B AMER2 ANK2 APOD CHRDL1 CNTFR DPT FAM43B GPBAR1 HSPB7 LAMA2 LRRC2 MAN1C1 P2RX6 PALM PCDH9 PDGFRA SCARA5 SERPINA5 SLC13A3 SVEP1 UCHL1 VIT XPNPEP2

Column: CAS-116-3066-s003.xlsx-Fib_UTUA_genes-THYM
Genes (116): ABI3BP ADAMTS12 ADAMTS15 ADCYAP1R1 AEBP1 ANGPTL2 ANO4 AOX1 APOD BACE1 BEND6 BGN BMPER C1R C3 CD248 CEP70 CHRDL1 CNTFR COL15A1 COL1A1 COL1A2 COL3A1 COL5A2 COMP CPEB1 CPXM2 CRIP2 CXCL14 DCLK1 DIPK1A DYNC1I1 F10 FABP5 FAM43B FAP FBLN2 FBLN7 FBN1 FKBP10 FKBP9 FLRT2 FOXP2 FST GALNT13 GGT5 GPNMB GPR173 HHIP HIC1 HRH1 HTRA1 IGFBP5 IGFBP7 KCNT2 KIF17 LAMA4 LARGE1 LEPR LGALS3BP LHFPL6 LOX LPAR1 LRRC2 LUM MACROD2 MAGED1 MARK1 MFAP2 MMP2 MRC2 MSC MXRA8 NID2 NOVA1 NPTX2 OMD P2RX6 PALM PCDH19 PCDH9 PCDHGA12 PCOLCE PDCD1LG2 PDE3A PDGFRA PDZRN4 PMP22 POSTN PPIC PRICKLE2 PRRX1 RARRES2 RGS17 RHOBTB3 SCARA5 SEPTIN11 SERPINF1 SLC13A3 SLIT3 SNED1 SORCS2 SPARCL1 SSC5D SVEP1 THY1 TMEM100 TRHDE TSPAN4 UCHL1 UST WASF3 ZCRB1 ZNF544 ZNF551 ZNF726

Column: CAS-116-3066-s003.xlsx-Fib_UTUA_genes-DLBC
Genes (114): ABCA6 ABCA9 ABI3BP ACKR4 ACVRL1 ADAMTS12 ADAMTS14 AEBP1 ANGPTL2 ANK2 APOD BCL2 BEND6 BGN C1R C3 CAVIN3 CCDC80 CD248 CD83 CHRDL1 COL15A1 COL1A1 COL1A2 COL3A1 COL5A2 COL8A1 COMP CPEB1 CPXM2 CRIP1 CRIP2 CTSK CXCL14 DCLK1 DDR2 DIO3 DIPK1A DPT ECM1 F10 FABP5 FAM43B FAP FBLN2 FBLN7 FBN1 FGF22 FKBP10 FLRT2 FMO2 FOXP2 FST GGT5 GPNMB HRH1 HTRA1 HTRA4 IGFBP5 IGFBP7 KIF17 LAMA2 LAMA4 LARGE1 LGALS3BP LHFPL6 LOX LPAR1 LUM MACROD2 MAGED1 MARK1 MFAP2 MMP2 MRC2 MSC MXRA8 NID2 NOVA1 NPTX2 OLFML2B PCDHGA12 PCOLCE PDCD1LG2 PDGFRA PDGFRB PDZRN4 PMP22 POSTN PPIC PRICKLE2 PRRX1 RAD1 RARRES2 RASL11A RHOBTB3 SCARA5 SEPTIN11 SERPINF1 SERPING1 SLIT3 SPARC SPARCL1 SSC5D SVEP1 SYTL4 THY1 TMEM100 TSPAN4 UCHL1 WASF3 ZCRB1 ZNF544 ZNF726

Column: CAS-116-3066-s003.xlsx-Fib_UTUA_genes-PAAD
Genes (88): ABCB5 ADAMTS12 ADAMTS14 AEBP1 ANGPTL2 ANK2 ASPH BEND6 BGN BST1 C1R CCDC80 CD248 CD83 CDHR4 CMTM3 COL1A1 COL1A2 COL3A1 COL5A2 COL8A1 COMP CPXM2 CRIP1 CRIP2 CTSC CTSK CXCL14 CYBRD1 DDR2 DYNC1I1 ECM1 EMP3 EPYC F10 FAP FBLN2 FBLN7 FBN1 FKBP10 FST GALNT13 GGT5 GNG2 GPBAR1 GPNMB GSDMC HAPLN3 HRH1 HTRA1 HTRA4 IGFBP5 IGFBP7 LAMA4 LGALS1 LGALS3BP LIF LOX LRP1 LUM MACROD2 MCUB MFAP2 MMP2 MMP23B MRC2 MXRA8 OLFML2B OMD PCOLCE PCOLCE2 PDCD1LG2 PDGFRB PDZRN4 PMP22 PNMA1 POSTN PRRX1 PTGIS RCN3 SORCS2 SPARC SSC5D THY1 TIMP2 TPPP3 XPNPEP2 XXYLT1

Column: CAS-116-3066-s003.xlsx-Fib_UTUA_genes-GBM
Genes (77): ABCB5 ABI3BP ACKR3 ADAMTS12 ADAMTS15 ADGRE5 AEBP1 ANGPTL2 ANO6 AOX1 BGN BST1 C1R C1RL C3 CCDC80 CD248 CD302 CDHR4 CFD CMTM3 COL15A1 COL1A1 COL1A2 COL3A1 COL8A1 CRIP1 CTSC CTSK ELN EMP3 ERAP1 FABP5 FAP FGFBP2 FKBP10 FKBP9 FST GPBAR1 GPNMB HRH1 HTRA4 IGFBP5 IGFBP7 LAMA4 LGALS1 LGALS3BP LIF LOX LUM MCUB MFAP2 MMP19 MMP2 MRC2 NID2 OLFML2B PCOLCE PCOLCE2 PDCD1LG2 PDGFRA PLA2G4A POSTN PPIC PRRX1 RARRES2 SERPINA5 SERPING1 SH3PXD2B SPARC SYTL4 TGFB1 TIMP4 TMEM100 TNFSF14 VIM XPNPEP2

Column: CAS-116-3066-s003.xlsx-Fib_UTUA_genes-TGCT
Genes (57): ACVRL1 ADAMTS12 ADGRE5 ARRDC2 BEND6 BST1 CCDC80 CD248 CD83 COL1A1 COL1A2 COL3A1 COL5A2 COL8A1 CRIP1 CTSC CTSK CXCL14 DCLK1 DIO3 ELN FABP5 FAM43B FBLN7 FKBP10 FKBP9 FMO3 GPNMB HAPLN3 HTRA4 IER3 LASP1 LIF LMO4 LOX LUM MAN1C1 MFAP2 MMP2 MSC NID2 PCDHGA12 PCOLCE PDCD1LG2 PDE3A POSTN SAMHD1 SEPTIN11 SERPING1 SLC19A3 SVEP1 TGFB1 THY1 TIMP4 UCHL1 XPNPEP2 XXYLT1

Column: CAS-116-3066-s003.xlsx-Fib_UTUA_genes-LGG
Genes (52): ABI3BP ACKR3 ADAMTS12 ADAMTS15 ADCYAP1R1 ADGRE5 AEBP1 ANGPTL2 ANO6 C1R C3 CCDC80 CMTM3 COL1A1 COL1A2 COL3A1 COL8A1 CPNE2 CTSC ELN EMP3 ERAP1 FGFBP2 FKBP10 FST GALNT13 GALNT15 GSDMC HTRA4 IGFBP5 LGALS3BP LUM MCUB MFAP2 MMP19 MMP2 MRC2 NID2 OLFML2B PCOLCE2 PDCD1LG2 PDGFRA POSTN PRRX1 SERPINA5 SPARC SYTL4 TIMP4 TMEM100 UST VIM XPNPEP2

Column: CAS-116-3066-s003.xlsx-Fib_UTUA_genes-KIRC
Genes (33): ACKR3 ADAMTS14 ADCYAP1R1 ANGPTL2 ANO4 C3 CAVIN3 CD248 COL1A1 COL1A2 COL5A2 COL8A1 CRIP1 DCLK1 EMP3 EPYC FABP5 FBLN7 FGFBP2 FHL1 FKBP10 GPNMB HTRA4 LAMA4 LGALS1 LOX MSC NPTX2 OLFML2B SPARC SPARCL1 TNFSF14 VIM

Column: CAS-116-3066-s003.xlsx-Fib_UTUA_genes-KIRP
Genes (22): ABI3BP ADAMTS14 ANO4 C3 CPEB1 CRIP1 CTSC CTSK DCLK1 DNM1 F10 FBLN7 FHL1 GPNMB HRH1 HTRA4 KCNT2 LRRK2 MSC RGS17 SH3PXD2B VIM

Column: CAS-116-3066-s009.xlsx-T_UTDA_genes-UCS
Genes (204): ANLN APOBEC3B ARHGAP11A ARHGAP11B ASF1B ASPM ATAD2 AURKA AURKB BIRC5 BLM BRCA2 BRIP1 BUB1 BUB1B C4orf46 CCDC150 CCNA2 CCNB1 CCNB2 CCNE1 CCNE2 CCNF CD48 CDC20 CDC25A CDC25C CDC45 CDC6 CDCA2 CDCA3 CDCA4 CDCA5 CDCA8 CDK1 CDKN3 CDT1 CENPA CENPE CENPF CENPH CENPI CENPK CENPL CENPM CENPO CENPU CENPW CEP55 CHAF1A CHEK1 CHEK2 CIP2A CKAP2 CKAP2L CKS2 CLSPN CYRIB DEPDC1 DEPDC1B DHFR DIAPH3 DLGAP5 DTL E2F1 E2F2 E2F7 E2F8 EME1 ERCC6L ESCO2 ESPL1 EXO1 EZH2 FAM111B FANCA FANCD2 FANCI FEN1 FOXM1 GAS2 GINS1 GINS2 GINS4 GTSE1 H2AX H3C8 HASPIN HJURP HMMR HROB IL1RN IL32 INCENP IQGAP3 KIF11 KIF14 KIF15 KIF18A KIF18B KIF20A KIF20B KIF23 KIF2C KIF4A KIFC1 KNL1 KNSTRN KREMEN2 MAD2L1 MCM10 MCM2 MCM4 MCM5 MCM6 MELK MKI67 MMP1 MND1 MTFR2 MYBL2 NCAPG NCAPG2 NCAPH NDC80 NEIL3 NEK2 NKG7 NUF2 NUSAP1 OIP5 ORC1 ORC6 PAQR4 PARPBP PBK PCLAF PCNA PHLDA2 PIMREG PKMYT1 PLK1 PLK4 POC1A POLE2 POLQ PRC1 PRR11 PSRC1 PTTG1 RAC2 RACGAP1 RAD51 RAD51AP1 RAD54L RDM1 RECQL4 RFC3 RHOH RMI2 RRM2 RUMY1 RUMY2 RUMY4 SAPCD2 SGO1 SGO2 SHCBP1 SKA1 SKA3 SLC12A8 SLC2A1 SMC2 SPAG5 SPC24 SPC25 STIL STMN1 SUV39H1 TACC3 TEDC2 TICRR TIGD3 TK1 TOP2A TPM3 TPX2 TRIP13 TROAP TTK TYMS UBE2C UBE2S UBE2T UHRF1 VRK1 WDHD1 WDR62 XRCC2 ZNF367 ZNF695 ZNF724 ZWILCH ZWINT

Column: CAS-116-3066-s009.xlsx-T_UTDA_genes-UCEC
Genes (200): ANLN APOBEC3B ARHGAP11A ARHGAP11B ASF1B ASPM ATAD2 AURKA AURKB BIRC5 BLM BRCA2 BRIP1 BUB1 BUB1B CCDC150 CCNA2 CCNB1 CCNB2 CCNE1 CCNE2 CCNF CD48 CDC20 CDC25A CDC25C CDC45 CDC6 CDCA2 CDCA3 CDCA4 CDCA5 CDCA8 CDK1 CDKN3 CDT1 CENPA CENPE CENPF CENPH CENPI CENPK CENPL CENPM CENPU CENPW CEP55 CHAF1A CHEK1 CHEK2 CIP2A CKAP2 CKAP2L CKS2 CLSPN DEPDC1 DEPDC1B DHFR DHRS13 DIAPH3 DLGAP5 DTL E2F1 E2F2 E2F7 E2F8 EME1 ERCC6L ESCO2 ESPL1 EXO1 EZH2 FAM111B FANCA FANCD2 FANCI FEN1 FOXM1 GINS1 GINS2 GINS4 GTSE1 H2AX H3C8 HASPIN HELLS HJURP HMMR HROB IL1RN IL32 IQGAP3 KIF11 KIF14 KIF15 KIF18A KIF18B KIF20A KIF20B KIF23 KIF2C KIF4A KIFC1 KNL1 KNSTRN KREMEN2 MAD2L1 MCM10 MCM2 MCM4 MELK MKI67 MMP1 MND1 MTFR2 MYBL2 NCAPG NCAPG2 NCAPH NCR3 NDC80 NEIL3 NEK2 NKG7 NUF2 NUSAP1 OIP5 ORC1 ORC6 PAQR4 PARPBP PBK PCLAF PCNA PHLDA2 PIMREG PKMYT1 PLK1 PLK4 POC1A POLE2 POLQ PRC1 PRR11 PSRC1 PTTG1 RAC2 RACGAP1 RAD51 RAD51AP1 RAD54L RDM1 RECQL4 RMI2 RRM2 RUMY1 RUMY2 RUMY4 SAPCD2 SERINC5 SGO1 SGO2 SHCBP1 SKA1 SKA3 SLC12A8 SLC2A1 SMC2 SPAG5 SPC24 SPC25 STIL STMN1 TACC3 TDP1 TEDC2 TICRR TIGD3 TK1 TMEM156 TOP2A TPM3 TPX2 TRIP13 TROAP TTK TYMS UBE2C UBE2S UBE2T UHRF1 VRK1 WDHD1 WDR62 XRCC2 ZNF367 ZNF695 ZNF724 ZWILCH ZWINT

Column: CAS-116-3066-s009.xlsx-T_UTDA_genes-READ
Genes (200): ANLN AOAH APOBEC3B ARHGAP11A ASF1B ASPM ATAD2 AURKA AURKB BIRC5 BLM BRCA2 BRIP1 BUB1 BUB1B CCNA2 CCNB1 CCNB2 CCNE1 CCNE2 CCNF CDC20 CDC25A CDC25C CDC45 CDC6 CDCA2 CDCA3 CDCA4 CDCA5 CDCA8 CDK1 CDKN3 CDT1 CENPA CENPE CENPF CENPH CENPI CENPK CENPL CENPM CENPU CENPW CEP55 CHAF1A CHEK1 CHEK2 CIP2A CKAP2 CKAP2L CKS2 CLSPN DEPDC1 DEPDC1B DHFR DIAPH3 DLGAP5 DTL E2F1 E2F7 E2F8 EME1 ERCC6L ESCO2 ESPL1 EXO1 EZH2 FAM111B FANCA FANCD2 FANCI FEN1 FOXM1 GAS2 GINS1 GINS2 GINS4 GTSE1 H2AX H3C8 HASPIN HELLS HJURP HMMR HROB IL1RN IL32 INCENP IQGAP3 KCNE3 KIF11 KIF14 KIF15 KIF18A KIF18B KIF20A KIF20B KIF23 KIF2C KIF4A KIFC1 KNL1 KNSTRN KREMEN2 MAD2L1 MCM10 MCM2 MCM4 MCM6 MCM7 MELK MKI67 MMP1 MND1 MTFR2 MYBL2 NCAPD3 NCAPG NCAPG2 NCAPH NDC80 NEIL3 NEK2 NUF2 NUSAP1 OIP5 ORC1 ORC6 PAQR4 PARPBP PBK PCLAF PCNA PHLDA2 PIMREG PKMYT1 PLK1 PLK4 POC1A POLE2 POLQ PRC1 PRR11 PTTG1 RACGAP1 RAD51 RAD51AP1 RAD54L RDM1 RECQL4 RFC3 RMI2 RRM2 RUMY1 RUMY2 RUMY4 SAPCD2 SERINC5 SGO1 SGO2 SHCBP1 SKA1 SKA3 SLC12A8 SLC16A13 SLC2A1 SMC2 SPAG5 SPC24 SPC25 STIL STMN1 SUV39H1 TACC3 TBC1D30 TEDC2 TICRR TIGD3 TK1 TOP2A TPX2 TRIP13 TROAP TTK TYMS UBE2C UBE2S UBE2T UHRF1 VRK1 WDHD1 WDR62 XRCC2 ZDHHC9 ZNF367 ZNF695 ZNF724 ZWILCH ZWINT

Column: CAS-116-3066-s009.xlsx-T_UTDA_genes-LUSC
Genes (198): ANLN APOBEC3B ARHGAP11A ARHGAP11B ASF1B ASPM ATAD2 ATAD5 AURKA AURKB BIRC5 BLM BRCA2 BRIP1 BUB1 BUB1B CCDC150 CCNA2 CCNB1 CCNB2 CCNE1 CCNE2 CCNF CDC20 CDC25A CDC25C CDC45 CDC6 CDCA2 CDCA3 CDCA4 CDCA5 CDCA8 CDK1 CDKN3 CDT1 CENPA CENPE CENPF CENPH CENPI CENPK CENPL CENPM CENPU CENPW CEP55 CHAF1A CHEK1 CHEK2 CIP2A CKAP2 CKAP2L CKS2 CLSPN DEPDC1 DEPDC1B DHFR DIAPH3 DLGAP5 DTL E2F1 E2F2 E2F7 E2F8 EME1 ERCC6L ESCO2 ESPL1 EXO1 EZH2 FAM111B FANCA FANCD2 FANCI FEN1 FOXM1 GINS1 GINS2 GINS4 GTSE1 H2AX H3C8 HELLS HJURP HMMR HROB IL1RN INCENP IQGAP3 KIF11 KIF14 KIF15 KIF18A KIF18B KIF20A KIF20B KIF23 KIF2C KIF4A KIFC1 KNL1 KNSTRN KREMEN2 MAD2L1 MCM10 MCM2 MCM4 MCM5 MCM6 MCM7 MELK MKI67 MMP1 MND1 MTFR2 MYBL2 NCAPG NCAPG2 NCAPH NDC80 NEIL3 NEK2 NUF2 NUSAP1 OIP5 ORC1 ORC6 PAQR4 PARPBP PBK PCLAF PCNA PHLDA2 PIMREG PKMYT1 PLK1 PLK4 POC1A POLE2 POLQ PRC1 PRR11 PTTG1 RACGAP1 RAD51 RAD51AP1 RAD54L RDM1 RECQL4 RFC3 RMI2 RRM1 RRM2 RUMY1 RUMY2 RUMY4 SAPCD2 SGO1 SGO2 SHCBP1 SKA1 SKA3 SLC12A8 SLC2A1 SMC2 SPAG5 SPC24 SPC25 STIL STMN1 SUV39H1 TACC3 TEDC2 TICRR TIGD3 TK1 TMEM156 TOP2A TPX2 TRIP13 TROAP TTK TYMS UBE2C UBE2S UBE2T UHRF1 VRK1 WDHD1 WDR62 WDR76 XRCC2 ZNF367 ZNF695 ZNF724 ZWILCH ZWINT

Column: CAS-116-3066-s009.xlsx-T_UTDA_genes-DLBC
Genes (196): ANLN ARHGAP11A ASF1B ASPM ATAD2 ATAD5 AURKA AURKB BIRC3 BIRC5 BLM BRCA2 BRIP1 BUB1 BUB1B C4orf46 CCDC150 CCDC18 CCNA2 CCNB1 CCNB2 CCNE1 CCNE2 CCNF CDC20 CDC25A CDC25C CDC45 CDC6 CDCA2 CDCA3 CDCA4 CDCA5 CDCA8 CDK1 CDKN3 CDT1 CENPA CENPE CENPF CENPH CENPI CENPK CENPL CENPM CENPO CENPU CENPW CEP55 CHAF1A CHEK1 CHEK2 CIP2A CKAP2 CKAP2L CKS2 CLSPN DEPDC1 DEPDC1B DHFR DIAPH3 DLGAP5 DNAJC9 DTL E2F1 E2F7 E2F8 EME1 ERCC6L ESCO2 ESPL1 EXO1 EZH2 FAM111B FANCA FANCI FEN1 FOXM1 GINS1 GINS2 GINS4 GTSE1 H2AX H3C8 HASPIN HELLS HJURP HMMR INCENP KIF11 KIF14 KIF15 KIF18A KIF18B KIF20A KIF20B KIF23 KIF2C KIF4A KIFC1 KNL1 KNTC1 KREMEN2 LHFPL2 MAD2L1 MCM10 MCM2 MCM4 MCM5 MCM6 MCM7 MELK MKI67 MMP1 MND1 MTFR2 MYBL2 NCAPD3 NCAPG NCAPG2 NCAPH NDC80 NEIL3 NEK2 NUF2 NUSAP1 OIP5 ORC1 ORC6 PARPBP PASK PBK PCLAF PCNA PKMYT1 PLK1 PLK4 POC1A POLE2 POLQ PRC1 PRR11 PTTG1 RACGAP1 RAD51 RAD51AP1 RAD54L RDM1 RECQL4 RFC3 RHOH RMI2 RRM1 RRM2 RUMY1 RUMY2 RUMY4 SAPCD2 SGO1 SGO2 SHCBP1 SKA1 SKA3 SLC12A8 SMC2 SPAG5 SPC24 SPC25 STIL STMN1 SUV39H1 TEDC2 TICRR TK1 TMEM156 TOP2A TPX2 TRIP13 TROAP TTK TYMS UBE2C UBE2S UBE2T UHRF1 VRK1 WDHD1 WDR62 WDR76 XRCC2 ZNF367 ZNF594 ZNF695 ZNF724 ZWILCH ZWINT

Column: CAS-116-3066-s009.xlsx-T_UTDA_genes-COAD
Genes (191): ANLN ARHGAP11A ASF1B ASPM ATAD2 AURKA AURKB BIRC5 BLM BRCA2 BRIP1 BUB1 BUB1B CCNA2 CCNB1 CCNB2 CCNE1 CCNE2 CCNF CDC20 CDC25A CDC25C CDC45 CDC6 CDCA2 CDCA3 CDCA4 CDCA5 CDCA8 CDK1 CDKN3 CDT1 CENPA CENPE CENPF CENPH CENPI CENPK CENPM CENPU CENPW CEP55 CHAF1A CHEK1 CHEK2 CIP2A CKAP2 CKAP2L CKS2 CLSPN DEPDC1 DEPDC1B DHFR DIAPH3 DLGAP5 DTL E2F1 E2F7 E2F8 EME1 ERCC6L ESCO2 ESPL1 EXO1 EZH2 FAM111B FANCA FANCD2 FANCI FEN1 FOXM1 GINS1 GINS2 GINS4 GTSE1 H2AX H3C8 HASPIN HELLS HJURP HMMR HROB IL1RN INCENP IQGAP3 KCNE3 KIF11 KIF14 KIF15 KIF18A KIF18B KIF20A KIF20B KIF23 KIF2C KIF4A KIFC1 KNL1 KNSTRN KREMEN2 MAD2L1 MCM10 MCM2 MCM4 MCM6 MELK MKI67 MMP1 MND1 MTFR2 MYBL2 NCAPD3 NCAPG NCAPG2 NCAPH NDC80 NEIL3 NEK2 NUF2 NUSAP1 OIP5 ORC1 ORC6 PAQR4 PARPBP PBK PCLAF PCNA PHLDA2 PIMREG PKMYT1 PLK1 PLK4 POC1A POLE2 POLQ PRC1 PRR11 PTTG1 RACGAP1 RAD51 RAD51AP1 RAD54L RDM1 RECQL4 RFC3 RMI2 RRM2 RUMY1 RUMY2 RUMY4 SAPCD2 SGO1 SGO2 SHCBP1 SKA1 SKA3 SLC12A8 SLC16A13 SLC2A1 SMC2 SPAG5 SPC24 SPC25 STIL STMN1 TACC3 TBC1D30 TEDC2 TICRR TK1 TOP2A TPX2 TRIP13 TROAP TTK TYMS UBE2C UBE2S UBE2T UHRF1 VRK1 WDHD1 WDR62 XRCC2 ZDHHC9 ZNF367 ZNF695 ZNF724 ZWILCH ZWINT

Column: CAS-116-3066-s009.xlsx-T_UTDA_genes-GBM
Genes (177): ABHD5 AOAH APOBEC3B ARHGAP11A ARHGAP11B ASF1B ASPM AURKA AURKB BIN2 BIRC3 BIRC5 BLM BRCA2 BRIP1 BUB1 BUB1B C4orf46 CCDC15 CCNA2 CCNB1 CCNB2 CCNE2 CD48 CDC20 CDC25A CDC25C CDC45 CDC6 CDCA2 CDCA4 CDCA5 CDCA8 CDK1 CDKN3 CDT1 CENPA CENPE CENPF CENPH CENPI CENPK CENPL CENPM CENPU CENPW CEP55 CHEK1 CHEK2 CKAP2 CKAP2L CKS2 CLSPN CSF2RB DEPDC1 DEPDC1B DHRS13 DIAPH3 DLGAP5 DTL E2F2 E2F7 E2F8 EME1 ERCC6L ESCO2 ESPL1 EXO1 EZH2 FAM111B FANCD2 FANCI FOXM1 GINS1 GINS2 GINS4 GTSE1 H3C8 HASPIN HELLS HJURP HMMR HROB IL1RN IL32 IQGAP3 KCNE3 KIF11 KIF14 KIF15 KIF18A KIF18B KIF20A KIF20B KIF23 KIF2C KIF4A KIFC1 KNL1 KNTC1 LHFPL2 MAD2L1 MCM10 MCM2 MCM4 MCM5 MCM6 MELK MKI67 MMP1 MND1 MTFR2 MYBL2 NCAPG NCAPG2 NCAPH NDC80 NEIL3 NEK2 NKG7 NUF2 NUSAP1 OIP5 ORC1 PARPBP PBK PCLAF PCNA PIMREG PKMYT1 PLK1 PLK4 POC1A POLE2 POLQ PRC1 PRR11 PTTG1 RAC2 RACGAP1 RAD51 RAD51AP1 RDM1 RFC3 RHOH RRM1 RRM2 RUMY2 RUMY4 SGO1 SGO2 SHCBP1 SKA1 SKA3 SMC2 SPC24 SPC25 STIL TACC3 TICRR TK1 TMEM156 TOP2A TPX2 TRIP13 TROAP TTK TYMS UBE2C UHRF1 WDHD1 WDR62 WDR76 XRCC2 ZNF367 ZNF724 ZWINT

Column: CAS-116-3066-s009.xlsx-T_UTDA_genes-BRCA
Genes (175): ANLN APOBEC3B ARHGAP11A ARHGAP11B ASF1B ASPM ATAD2 AURKA AURKB BIRC5 BLM BRCA2 BRIP1 BUB1 BUB1B CCNA2 CCNB1 CCNB2 CCNE1 CCNE2 CCNF CDC20 CDC25A CDC25C CDC45 CDC6 CDCA2 CDCA3 CDCA5 CDCA8 CDK1 CDKN3 CDT1 CENPA CENPE CENPF CENPI CENPK CENPL CENPM CENPU CENPW CEP55 CHEK1 CIP2A CKAP2 CKAP2L CKS2 CLSPN DEPDC1 DEPDC1B DIAPH3 DLGAP5 DTL E2F1 E2F2 E2F7 E2F8 EME1 ERCC6L ESCO2 ESPL1 EXO1 EZH2 FAM111B FANCA FANCI FEN1 FOXM1 GINS1 GINS2 GINS4 GTSE1 H2AX H3C8 HASPIN HELLS HJURP HMMR IQGAP3 KIF11 KIF14 KIF15 KIF18A KIF18B KIF20A KIF23 KIF2C KIF4A KIFC1 KNL1 KREMEN2 MAD2L1 MCM10 MCM2 MCM4 MELK MKI67 MMP1 MND1 MTFR2 MYBL2 NCAPG NCAPH NDC80 NEIL3 NEK2 NUF2 NUSAP1 OIP5 ORC1 ORC6 PAQR4 PARPBP PBK PCLAF PCNA PHLDA2 PIMREG PKMYT1 PLK1 PLK4 POC1A POLE2 POLQ PRC1 PRR11 PSRC1 PTTG1 RACGAP1 RAD51 RAD51AP1 RAD54L RDM1 RECQL4 RHOH RMI2 RRM2 RUMY1 RUMY2 RUMY4 SAPCD2 SGO1 SGO2 SHCBP1 SKA1 SKA3 SLC12A8 SLC2A1 SPAG5 SPC24 SPC25 STIL STMN1 TACC3 TEDC2 TICRR TIGD3 TK1 TOP2A TPX2 TRIP13 TROAP TTK TYMS UBE2C UBE2S UBE2T UHRF1 WDHD1 WDR62 XRCC2 ZNF367 ZNF695 ZWINT

Column: CAS-116-3066-s009.xlsx-T_UTDA_genes-THYM
Genes (174): ANLN ARHGAP11A ARHGAP11B ASF1B ASPM ATAD2 ATAD5 AURKA AURKB BIRC5 BRIP1 BUB1 BUB1B C4orf46 CCDC15 CCDC150 CCNA2 CCNB1 CCNB2 CCNE1 CCNE2 CCNF CDC20 CDC25A CDC25C CDC45 CDC6 CDCA2 CDCA3 CDCA4 CDCA5 CDCA8 CDK1 CDKN3 CDT1 CENPA CENPE CENPF CENPH CENPI CENPK CENPL CENPM CENPU CENPW CEP55 CHAF1A CHEK1 CHEK2 CIP2A CKAP2 CKAP2L CKS2 DEPDC1 DEPDC1B DHFR DIAPH3 DLGAP5 DNAJC9 DTL E2F7 E2F8 EME1 ERCC6L ESCO2 ESPL1 EXO1 EZH2 FAM111B FANCI FEN1 FOXM1 GAS2 GINS1 GINS2 GTSE1 H2AX HASPIN HELLS HJURP HMMR KIF11 KIF14 KIF15 KIF18A KIF18B KIF20A KIF20B KIF23 KIF2C KIF4A KIFC1 KNL1 KREMEN2 MAD2L1 MCM10 MCM2 MCM4 MCM7 MELK MKI67 MND1 MYBL2 NCAPG NCAPG2 NCAPH NDC80 NEIL3 NEK2 NUF2 NUSAP1 OIP5 ORC6 PARPBP PASK PBK PCLAF PCNA PIMREG PKMYT1 PLK1 PLK4 POC1A POLE2 POLQ PRC1 PTTG1 RAD51 RAD51AP1 RAD54L RDM1 RECQL4 RFC3 RMI2 RRM1 RRM2 RUMY1 RUMY2 RUMY4 SGO1 SGO2 SHCBP1 SKA1 SKA3 SLC12A8 SMC2 SPAG5 SPC24 SPC25 STIL STMN1 TEDC2 TICRR TK1 TOP2A TPX2 TRIP13 TROAP TTK TYMS UBE2C UBE2T UHRF1 VRK1 WDHD1 WDR62 WDR76 XRCC2 ZNF367 ZNF594 ZNF695 ZNF724 ZWILCH ZWINT

Column: CAS-116-3066-s009.xlsx-T_UTDA_genes-STAD
Genes (175): ANLN APOBEC3B ARHGAP11A ARRDC5 ASF1B ASPM ATAD2 ATAD5 AURKA AURKB BIRC5 BLM BRCA2 BRIP1 BUB1 BUB1B CCNA2 CCNB1 CCNB2 CCNE1 CCNF CDC20 CDC25A CDC25C CDC45 CDC6 CDCA2 CDCA5 CDCA8 CDK1 CDKN3 CDT1 CENPA CENPE CENPF CENPH CENPI CENPK CENPL CENPM CENPU CENPW CEP55 CHEK1 CIP2A CKAP2 CKAP2L CKS2 CLSPN DEPDC1 DEPDC1B DHFR DIAPH3 DLGAP5 DTL E2F1 E2F2 E2F7 EME1 ERCC6L ESCO2 EXO1 FAM111B FANCA FANCI FEN1 FOXM1 GINS1 GINS2 GINS4 GTSE1 H2AX H3C8 HASPIN HELLS HJURP HMMR HROB IL32 IQGAP3 KCNE3 KIF11 KIF14 KIF15 KIF18A KIF18B KIF20A KIF20B KIF23 KIF2C KIF4A KIFC1 KNL1 KREMEN2 MAD2L1 MCM10 MCM2 MCM4 MELK MKI67 MMP1 MND1 MTFR2 MYBL2 NCAPG NCAPH NDC80 NEIL3 NEK2 NKG7 NUF2 NUSAP1 OIP5 ORC1 ORC6 PARPBP PBK PCLAF PCNA PHLDA2 PIMREG PKMYT1 PLK1 PLK4 POLE2 POLQ PRC1 PRR11 PTTG1 RACGAP1 RAD51 RAD51AP1 RAD54L RDM1 RECQL4 RFC3 RMI2 RRM2 RUMY1 RUMY2 RUMY4 SAPCD2 SGO1 SGO2 SHCBP1 SKA1 SKA3 SLC2A1 SMC2 SPAG5 SPC24 SPC25 STIL TACC3 TEDC2 TICRR TK1 TOP2A TPX2 TRIP13 TROAP TTK TYMS UBE2C UBE2S UBE2T UHRF1 WDHD1 WDR62 XRCC2 ZNF367 ZNF695 ZNF724 ZWILCH ZWINT

Column: CAS-116-3066-s009.xlsx-T_UTDA_genes-LUAD
Genes (169): ANLN APOBEC3B ARHGAP11A ASF1B ASPM ATAD2 AURKA AURKB BIRC5 BLM BRIP1 BUB1 BUB1B CCNA2 CCNB1 CCNB2 CCNE1 CCNE2 CCNF CDC20 CDC25A CDC25C CDC45 CDC6 CDCA2 CDCA3 CDCA4 CDCA5 CDCA8 CDK1 CDKN3 CDT1 CENPA CENPE CENPF CENPH CENPI CENPK CENPL CENPM CENPU CENPW CEP55 CHEK1 CIP2A CKAP2 CKAP2L CKS2 CLSPN DEPDC1 DEPDC1B DHFR DLGAP5 DTL E2F1 E2F7 E2F8 EME1 ERCC6L ESCO2 ESPL1 EXO1 FAM111B FANCI FEN1 FOXM1 GINS1 GINS2 GINS4 GTSE1 H3C8 HELLS HJURP HMMR HROB IQGAP3 KIF11 KIF14 KIF15 KIF18A KIF18B KIF20A KIF20B KIF23 KIF2C KIF4A KIFC1 KNL1 KREMEN2 MAD2L1 MCM10 MCM2 MCM4 MELK MKI67 MMP1 MND1 MTFR2 MYBL2 NCAPG NCAPG2 NCAPH NDC80 NEIL3 NEK2 NUF2 NUSAP1 OIP5 ORC1 ORC6 PARPBP PBK PCLAF PCNA PHLDA2 PIMREG PKMYT1 PLK1 PLK4 POC1A POLE2 POLQ PRC1 PRR11 PTTG1 RACGAP1 RAD51 RAD51AP1 RAD54L RDM1 RECQL4 RMI2 RRM2 RUMY2 RUMY4 SAPCD2 SGO1 SGO2 SHCBP1 SKA1 SKA3 SLC12A8 SLC2A1 SPAG5 SPC24 SPC25 STIL STMN1 TEDC2 TICRR TIGD3 TK1 TMEM156 TOP2A TPX2 TRIP13 TROAP TTK TYMS UBE2C UBE2S UBE2T UHRF1 WDHD1 WDR62 XRCC2 ZNF695 ZNF724 ZWINT
